Gene lists read by software from the paper's tables and supplementary files (Rummagene). Names were converted to human gene symbols, whatever the organism studied; row order is not kept.

Genes (5): IL4, IL10, IL17A, CD8A, CD4
Column: msphere.00892-21-st001.docx-0-Flow_cytometry_antibodies_1

Paper: PMC8865921
